Paper: PMC3658504
Gene lists read by software from the paper's tables and supplementary files (Rummagene). Names were converted to human gene symbols, whatever the organism studied; row order is not kept.

Column: ISRN.ALLERGY2011-405813.nxml--Unnamed_0
Caption: Experiments on animals clearly established the concept that Th**1**  Correlation coefficients between cytokines stimulated by HDMIL-10IFN-γIL-5IL-13IL-9IL-4
Genes (5): IL10 IL13 IL4 IL5 IL9
